Paper: PMC3066015
Gene lists read by software from the paper's tables and supplementary files (Rummagene). Names were converted to human gene symbols, whatever the organism studied; row order is not kept.

Column: nihms278004.nxml--Gene_Abbreviations
Caption: variations among 19 DNA repair genes and 27 SNPs in 17 one-carbon metabolism genes (**Table 1**)  DNA repair and one-carbon metabolism gene variants examined in relation to overall survival for diffuse large B-cell lymphoma (DLBCL) and follicular lymphoma (FL)DNA Repair GenesAPEX1BRCA1BRCA2ERCC1ERCC2ERCC4ERCC5LIG4MGMTNBS1RAD23BRAG1*TP53WRNXPCXRCC1XRCC2XRCC3XRCC4One-carbon metabolism genesBHMTCBSFPGSFTHFDGGHMBD2MLH1MSH2MTHFD2MTHFRMTHFSMTRMTRRSHMT1SLC19A1TCN1TYMS
Genes (34): MTR XRCC4 XRCC3 MTHFD2 MBD2 MSH2 MTRR ERCC2 ERCC5 ERCC4 RAD23B LIG4 MLH1 XRCC2 MTHFR GGH TYMS SHMT1 MTHFS APEX1 XRCC1 TCN1 TP53 ERCC1 XPC ALDH1L1 BRCA1 MGMT FPGS CBS WRN SLC19A1 BHMT BRCA2
